Paper: PMC11875813
Gene lists read by software from the paper's tables and supplementary files (Rummagene). Names were converted to human gene symbols, whatever the organism studied; row order is not kept.

Column: mmc1.docx-1-Gene
Genes (5): ARAP3 TXLNA DDOST TXNDC12 GNG5
